Gene lists read by software from the paper's tables and supplementary files (Rummagene). Names were converted to human gene symbols, whatever the organism studied; row order is not kept.

Genes (21): GPAM ABCC5 ADSS1 DLD PDHB MDH1 PPP3R1 ACSL1 GATM ROCK2 ACO2 LDHA UGP2 HK1 HIBADH SESN3 CACNA2D1 GOT2 JUN HADHA GPD2
Column: oncotarget-09-17309-s003.xlsx-Sheet1-Unnamed_4; oncotarget-09-17309-s003.xlsx-Sheet1-Unnamed_5
Caption: and dicarboxylate metabolism, oxidative phosphorylation, the TCA cycle and pyruvate metabolism (Table 2 and **Supplementary Table 3**)

Paper: PMC5915118
